Paper: PMC13775080
Gene lists read by software from the paper's tables and supplementary files (Rummagene). Names were converted to human gene symbols, whatever the organism studied; row order is not kept.

Column: MCO2-7-e71150-s001.xlsx-Table_S1-450-genes_panel
Genes (439): DNMT3B, NTRK1, RET, ARFRP1, CYLD, DICER1, MDM2, CDKN2A, PKN1, AURKA, GLI1, ARID2, MAPK1, GATA2, ARAP3, FARP1, TSHR, SMARCB1, PBRM1, TOP1, ALOX12B, TSC2, ABCB1, PRKACA, BTG1, ABL2, DOT1L, FOXL2, QKI, ARHGEF17, NRG1, ZRSR2, TAF1, GATA6, FGF4, EMSY, FGFR3, CSF1, FBXW7, AKT1, NET1, ETV5, POLE, PARP4, RIT1, GID4, PPP2R2A, XIAP, SOX9, GABRA6, FGF5, KDM5C, TET1, EPHA3, GNAQ, CREBBP, NOTCH4, INPP4B, KMT2A, TET3, PTK2, RNF43, CD79A, AMER1, MDM4, FGF3, TSC1, FOXP1, GATA3, EED, CHD4, KRAS, KEAP1, SKP2, PIK3C2G, GSK3B, PPARG, SMARCA4, UGT1A1, PKD2, MTOR, NEK11, AXL, LRP2, CBL, TMPRSS2, IKBKE, CDC73, SPTA1, AURKB, TRAF7, GNA13, FGF6, RSPO2, CTNNA1, TPMT, SS18, KMT2D, EZR, GATA1, AR, IDH2, NOTCH1, PAK1, CLDN18, BIRC3, GATA4, ROCK1, LRP1B, FAT4, SPEN, OBSCN, LRP1, PAK3, XPO1, CSF3R, SNCAIP, PRKAR1A, CD1B, RELA, MYCL, RECQL4, DPYD, TERT, VEGFA, PTPRO, PIK3CB, PIK3CA, ATM, NCOA2, IGF2, IGF1R, FGF12, MAP4K5, BMX, EPHA7, TGFBR1, NCOR1, PDGFRA, FEV, SYK, CDK4, SRC, FOXO1, BCR, NR4A3, KDM5A, CUL3, SRMS, RUNX1, NUP88, TNFRSF14, CDC42, BLK, FH, SPOP, BCL7A, SLC6A2, STAT3, SMAD3, ETV1, CTNNB1, FLT3, NUP93, FGFR2, CSNK1A1, KDM5B, SRGAP1, CARD11, CAMTA1, MET, BCL6, HRAS, CD79B, TFE3, NUTM1, FGF9, NPM1, ADGRA2, EGF, PIK3CD, PLCG2, MACC1, RICTOR, TYK2, SIK1, FUS, RANBP2, RAD21, JAK3, GRM3, JAK1, CHD2, FGR, FGF2, WEE2, PAX7, PTEN, TLX1, ARAF, EZH2, MYB, HGF, CTLA4, SUFU, STK24, BAP1, KDM6A, GLI3, NTRK3, CCND3, MAF, BRD4, AKT2, DDR2, KIT, RHOA, PIK3R2, GRIN2A, ALK, BCOR, PDGFRB, PIK3C3, CCND2, MS4A1, DIS3, TCF7L2, NT5C2, CDKN2B, PTCH1, ROS1, EPHA8, JAK2, KMT2C, TBX3, KDR, NSD1, RELB, CYP2D6, CD70, EGFR, HNF1A, SOCS1, CRKL, TGFBR2, GNAS, FLT4, FGF14, COL1A1, RARA, ETV6, CDKN1B, CD1C, JUN, NOTCH2, NAB2, NKX2-1, PHF6, FRS2, CD1D, ARHGEF3, BRAF, NTRK2, EP300, FGF19, PRKCI, KAT6A, CD74, ZNF703, EPHA5, TCF3, FGF21, FGFR4, GLI2, TNFSF13B, RAF1, MST1R, CALR, WT1, TIPARP, FAM135B, FLT1, PIK3CG, CD22, FUBP1, TFEB, MAP2K4, ARHGAP4, RECQL, CYP17A1, MTAP, MUC16, NOTCH3, SSX1, ROCK2, NRG3, BRCA2, TRIO, IRS2, FGF7, PLA2G1B, USP6, ADAM29, PDK1, PBX1, TYRO3, HDAC1, GNA11, FGF18, CDK8, FAS, ATF1, PARP2, SOX2, HSP90AA1, CEACAM3, SDC4, BTG2, NRAS, PREX2, MTG1, SMARCD1, CDKN1A, SMAD2, PAX3, SOX10, CD36, NFE2L2, BTK, STAT6, DYNLL1, LTK, DNMT3A, KEL, TNK2, EPHB1, ASXL1, CSF1R, PML, BCORL1, HDAC9, PIK3C2B, MR1, LYN, HMGA2, TNFSF11, PIK3R1, PAX5, U2AF1, EPHB4, PDGFB, IRF4, MAGI2, ARHGEF10, REV3L, MED12, PPP2R1A, ARHGAP6, FOS, TSPAN31, MCL1, MSH3, RAC1, SRSF2, VGLL3, REL, CDKN2C, RPTOR, MYC, FGF10, NFIB, SETD2, PTK6, MYOD1, IRF2, SF3B1, IKZF1, CCND1, CCNE1, RAD17, ZNF750, NFKBIA, FAT3, RBM10, MYH11, CBFB, IDH1, RUNX1T1, NSD2, SLC34A2, TIE1, CDK12, STAT4, MAP3K1, SMO, TEK, SUZ12, PTPN11, FAT1, TNFAIP3, ERG, CIC, CD1A, B2M, BCL2, CDK6, FGFR1, BRCA1, MAP3K13, ABL1, ECT2, INHBA, IRF1, ERBB3, PRSS8, CXCR4, MYCN, CD1E, HCK, FGF23, NTHL1, STAG2, SND1, POLD1, ZBTB2, SLIT2, RXRA, AKT3, TP63, IL7R, BIRC5, FYN, DDR1, PARP3, MPL, PRDM1, SETBP1, ERBB4, TET2

Column: MCO2-7-e71150-s001.xlsx-Table_S1-520-genes_panel; MCO2-7-e71150-s001.xlsx-Table_S3-Gene_Symbol
Genes (517): KMT2D, EMSY, MAP2K4, RASA1, BLK, TYRO3, NTRK2, STK24, SLX4, INPP4B, SNCAIP, ARHGEF3, TYK2, TLX1, QKI, DDR2, RICTOR, ASXL1, SMARCD1, CHD4, FPR1, RPTOR, CCNB3, DHODH, FRS2, JAK3, TIE1, POT1, SOX2, ERBB4, PIK3C3, PARP2, RAD21, SIK1, XIAP, VEGFA, KLF5, KIT, BTG2, NOTCH2, CTLA4, TGFBR2, PRKN, RSPO2, MSC, ZNF750, BCORL1, FOXM1, FGFR4, LRP1, SYK, CSF1R, ALOX12B, TERF2, AXL, IGF2, ARHGAP6, BTG1, RET, PLA2G1B, FAS, ABL2, CD79A, PARP3, B2M, TNFAIP3, CBL, NOTCH4, SDHAF2, SMARCA2, RHEB, AKT3, JAK2, AURKB, LIN28B, RUNX1T1, GTF2I, KDR, BRAF, PIK3CG, RNASEL, KDM5C, KEAP1, CD1E, HDAC2, ECT2, CDC42, PRSS8, CDKN1A, CCNE1, SIAH2, ATM, MAF, SRC, MYCN, NCOA2, FGFR2, NCOR1, MACC1, RAD17, ZNRF3, MAP3K13, ABRAXAS1, MTOR, AR, TSPAN31, PRKACA, COL1A1, SRMS, KDM5A, FGF9, TACSTD2, BIRC3, WEE2, POLE, ANGPT2, SF3B1, FUBP1, TAF1, MYH11, FGF6, XPO1, CRKL, TNFSF11, LYN, PAX3, PREX2, IKZF1, TP63, WT1, CDKN2C, TERT, BCL7A, TEK, PTK6, EPHB4, SOX9, HOXB13, UGT1A1, HDAC9, ERCC3, ANTXR2, HNF1A, CTNNA2, CIC, FANCI, ETV6, CTNNB1, SMO, ELF3, PTPN11, PDGFRA, FOXO1, EWSR1, ARHGEF10, DIS3, NFKBIA, GATA3, PTEN, SUZ12, SLIT2, BCL2L11, PIK3CA, NRG3, KMT2A, KAT6A, FOXP1, LRP1B, RUNX1, MYOD1, GRM3, FBXW7, DCTN1, E2F3, DPYD, PIK3R1, FAT3, GID4, KEL, USP6, PAX5, CSF1, PHOX2B, SETD2, BCR, NPM1, CD274, ARAP3, GATA4, PDGFRB, CDK2, NAB2, EZH2, GLI2, TCF3, FUS, BRD4, FOXA1, PTPRT, NOTCH1, FLT4, ZNF703, SLC34A2, CDKN2A, TNFRSF19, MET, TCF7L2, NECTIN4, MSH3, FOXL2, SMAD2, SPOP, MUC16, FGF3, GNA11, MAML2, SS18, CDK12, SPTA1, TMPRSS2, NSD1, HRAS, EPHA5, NRAS, FLT1, AKT1, CDK6, CSNK1A1, PTPRO, FGF4, TRIO, PKN1, DNMT3A, PIK3CD, PDCD1, ADGRA2, NUTM1, SMAD3, MAP2K1, SOCS1, TSC1, FGF7, SHQ1, PAK3, RAF1, TFE3, FGFR3, MYB, BMX, ZRSR2, CHD2, RSPO3, SLC1A2, STAT6, MST1R, IGF1R, ERG, PTCH1, CDKN2B, SMARCE1, NOTCH3, CCND3, JUN, FGF21, NUP88, CCND1, TPMT, TNFRSF14, RIT1, REV3L, FLT3, GNA13, CD1A, ESR1, ROCK2, PPP2R1A, BRCA1, KRAS, CEACAM3, MLLT3, ERCC2, IRF1, CD70, BTK, SHOC2, PPARG, AMER1, RECQL, PIK3R2, IL7R, DOT1L, SUFU, PKD2, ARFRP1, CDKN1B, PIK3C2B, EPHB1, TSHR, PBRM1, MYC, TRAF7, TFEB, GLI1, RECQL4, ARID2, SMARCB1, HMGA1, VGLL3, ETV5, RAC1, EPHA8, SKP2, PRF1, TSC2, BCL2, EP300, NTHL1, STAG2, BCOR, OBSCN, PDK1, RARA, ALK, FYN, PRDM1, KDM6A, FH, GATA6, CSF3R, PRKCI, RHOA, CXCR4, RELA, STAT4, GEN1, PGK1, TNK2, IRS2, MR1, FGF2, IDH1, CARD11, ETV1, CDK8, REL, MAX, PRKACB, MED12, MTAP, U2AF1, MDM4, SMARCA4, TET2, SND1, HCK, CTNNA1, PML, FNDC3B, PIK3C2G, CTNNA3, FGF14, MS4A1, MTG1, RXRA, SLC6A2, CD36, MAPK1, FGF5, SRGAP1, KMT2C, IRF4, TIPARP, NPAT, AURKA, FAT1, JAK1, DICER1, TBX3, NT5C2, DDR1, PIK3CB, DYNLL1, H3-3B, FGF10, BIRC5, BAP1, MAGI2, ELOC, EPHA3, EGF, ZBTB2, FGR, BCL6, ATF1, ROCK1, FAT4, FAM135B, RANBP2, STAT3, TNFSF13B, POLD1, ABL1, HMGA2, CD22, HGF, MCL1, PLCG2, CD1B, MYBL1, MAP2K2, BRCA2, SRSF2, CYP17A1, RBM10, SETBP1, PAK1, NFE2L2, PDGFB, CYP2D6, NSD3, HSP90AA1, PTK2, IKBKE, FOS, GATA2, SPEN, GLI3, CREBBP, MYCL, ARAF, CCND2, FBXO22, FGF12, CD79B, ROS1, NR4A3, CYLD, GNAS, BUB1, ARHGEF17, EED, GREM1, GNAQ, PPP2R2A, FGF19, EZR, TET1, CD1C, NET1, FGF18, GSK3B, SSX1, NSD2, GRIN2A, ERBB3, MAP3K1, KDM5B, FEV, CLDN18, SDC4, LTK, IRF2, JAZF1, INHBA, MAP4K5, PDCD1LG2, IDH2, NTRK1, PRKAR1A, DNMT3B, EPHA7, ADAM29, NKX2-1, ERBB2, ARHGAP4, CD1D, CBFB, PAX7, NRG1, NFIB, MDM2, NTRK3, LRP2, CD74, CUL3, RNF43, TET3, RGS7, ABCB1, TGFBR1, SOX10, GABRA6, NEK11, COL2A1, CALR, EGFR, FGF23, PHF6, CDC73, LOXL2, PARP4, TOP1, CDK4, IDO1, H2AX, NUP93, PBX1, HDAC1, CAMTA1, FARP1, TARBP2, RELB, EPAS1, MPL, GATA1, AKT2, FGFR1
